Paper: PMC4456326
Gene lists read by software from the paper's tables and supplementary files (Rummagene). Names were converted to human gene symbols, whatever the organism studied; row order is not kept.

Column: 10.1177_2041731415575870.nxml--Gene_symbol
Caption: S (pH 4.2) for 5 min. The qRT-PCR was done for RUNX2 and ALPL (**Table 1**)  List of TaqMan probes used in qRT-PCRGAPDHCOL1A1TNFRSF11BSPP1BGLAPPPARGSOX9COL2A1ACANRUNX2ALPL
Genes (11): SPP1 RUNX2 PPARG ACAN TNFRSF11B GAPDH BGLAP COL2A1 ALPL COL1A1 SOX9
